Paper: PMC11978169
Source: Rummagene, which extracts columns of genes from supplementary tables. Genes are given as human symbols even where the study used another organism, and not in the table's order.

Column: 13643_2025_Article_2814.nxml-Table_1-Gene
Genes (12): ARID1A BRCA2 CCNE1 KDM5C KRAS PTEN SF3B1 SMARCA4 TP53 TSC2 WEE1 WRN

Column: 13643_2025_Article_2814.nxml-Table_1-Synthetic_lethal_partner
Genes (14): ARID1A ARID1B ATR BAP1 CHD1 CIP2A EZH2 MDM2 MYC NOP56 PKMYT1 PTEN STK11 TEAD1
